Paper: PMC7686510
Source: Rummagene, which extracts columns of genes from supplementary tables. Genes are given as human symbols even where the study used another organism, and not in the table's order.

Column: fcell-08-590903.nxml--Nearby_genes
Caption: (O’Seaghdha et al., 2013). We provide more detailed information about these 14 variants in **Table 1**  Characteristics of the 14 genetic variants associated with serum calcium levelsGATA3ARID1BWDR81/SERPINF2DGKDCYP24A1VKORC1L1CASRPYGBRARBTOP2BRGS14/SLC34A1DGKH/KIAA0564CARSGCKRCD109
Genes (10): ARID1B GCKR VKORC1L1 CASR GATA3 DGKD CARS1 PYGB CYP24A1 CD109
